Gene lists read by software from the paper's tables and supplementary files (Rummagene). Names were converted to human gene symbols, whatever the organism studied; row order is not kept.

Genes (26): ALDOA CAPS CMPK1 COMT CPPED1 DBI DCTPP1 EPS8L2 FIS1 GSPT1 H2BC21 IDH1 LXN MDN1 NHERF1 PEBP1 PPA1 PSMB10 S100P SNCG SPTAN1 SRM TF TIMM8A TXN2 UBA6
Column: DataSheet_1.xlsx-Table_S1_Upregulated_BH-Unnamed_1
Caption: Letrozole Resistant Proteomic Analysis. Using a gel free proteomic approach combining TMT labeling, two-dimensional HPLC, and high-resolution mass spectrometry, over 1000 proteins were identified with quantitative abundance ratios present in both the LTLT-Ca mammospheres and the LTLT-Ca adherent breast cancer cells. Of the quantified proteins, 359 were significantly altered (p < 0.05), where 173 were upregulated (shown in yellow) and 186 downregulated shown in purple (p < 0.05, fold change >1.20)  Click here for additional data file

Paper: PMC7951058
